Paper: PMC13551879
Source: Rummagene, which extracts columns of genes from supplementary tables. Genes are given as human symbols even where the study used another organism, and not in the table's order.

Column: mmc6.xlsx-S5-Unnamed_4
Genes (19): RPS28 EEF2 ECH1 ATIC ACADSB ECHS1 HSDL2 RPL36A FAU RPL5 HADHA ETFA RPL26 RPL29 RACK1 RPL27 ACAA2 RPLP1 HADHB

Column: mmc6.xlsx-S5-Unnamed_13
Genes (10): RBM5 CHERP HMGB1 MUC1 NME9 CDK11B CTAGE6 LAP3 ACIN1 TCERG1
